Source: Rummagene, which extracts columns of genes from supplementary tables. Genes are given as human symbols even where the study used another organism, and not in the table's order.

Genes (19): ACAN, ADAMTS2, ATP2A1, BCKDHA, CLDN16, F11, GLRA1, HSPA1A, KDSR, KITLG, LRP4, MC1R, NAGLU, PPP1R13L, PYGM, RPS3A, TG, TYR, WFDC1
Column: 1471-2164-11-284-S9.XLS-OMIA_genes_within_2Mb_of_CNVRs-Status
Caption: that had an orthologous human gene with OMIM morbid ID reference [62], revealed that 1**9**  Additional file 9Excel file includes Table S7. All CNVRs and OMIA genes within 2 Mb of a CNVR  Click here for file

Genes (11): ABCC4, BTNL2, CDH13, COL27A1, FGF12, FHIT, HAVCR1, IGLL1, NBPF3, RHOU, VKORC1
Column: 1471-2164-11-284-S7.XLS-gene_symbol_overlap-Human_Ensembl_Gene; 1471-2164-11-284-S7.XLS-gene_symbol_overlap-Gene_symbol
Caption: studies (GWAS) [63], 12 genes associated with human disease traits were found (Additional file **7**)  Additional file 7Excel file includes Table S5. Genes within CNV regions for which cow-human orthology exist and have been associated with a phenotype by a GWAS study  Click here for file

Paper: PMC2902221
